Gene lists read by software from the paper's tables and supplementary files (Rummagene). Names were converted to human gene symbols, whatever the organism studied; row order is not kept.

Genes (1850): TRPM8, ZNF84, MYOD1, EVX1, CDC73, RAP1B, PNLIPRP2, ZMYM3, P2RY4, GPKOW, CPSF1, HTATSF1, KRT75, MPHOSPH6, CHRNA5, PPM1G, DEGS1, DCTN6, NPTX1, ABCA3, TBR1, SLC35B1, PFKFB1, NR1H3, CKAP4, RPP38, RNF41, CD5L, TBP, KRT20, NUDT1, MAGEA8, TMEM106C, ATP1B3, GZMH, NPC1, ZNF623, ACOT7, PRAF2, CDS1, ISG20L2, DPH2, PDCD6, THOC1, ALG8, RHOA, ITGAV, SNAPC5, ARHGEF16, SPAG8, APPBP2, PITX2, ATXN2L, PAFAH1B3, IFRD2, E2F1, RAB35, ODC1, PSMD12, GCDH, RBBP8, PASK, MRPL33, CDH17, TPP2, CRYAB, MTIF2, SAFB, SNX17, CENPA, ARRB2, TFF2, SLC3A2, BCAT1, KPNA5, PPIH, MAD2L1BP, TFE3, IFRD1, NDRG2, BCAP29, IL15RA, CPM, NFYC, CHAD, PLEKHB2, MKI67, ASNS, MAP4K2, MAPK12, DOK1, LALBA, ARHGAP22, SP4, TSG101, TNR, STXBP3, GFPT1, SPTA1, GCNT1, ROR1, ACOT8, XRCC5, CFDP1, NDRG1, STK3, STXBP1, GCLM, FABP3, PPP2R5B, COMMD3, LMNB1, ITM2A, ELF4, CSPG4, IL11, GNAZ, GPC1, CDC16, NELL1, ADNP, SLC20A1, AP2S1, REST, CXCL5, SERHL2, SH3GL1, LSM7, SLC25A14, CSNK1D, MEN1, TEAD4, HOXD10, TFDP2, EFNB1, PRKG2, SFXN3, DGKZ, NPEPPS, BIRC5, PTDSS1, PRDX4, COPS8, ITGA5, ARF4, ALDH1A2, PTK7, METAP1, CTCF, SLC1A4, JTB, PTP4A2, POP1, BFSP1, RPL11, CHML, ARIH2, REPS2, LTBR, TYMS, CPNE1, SYPL1, TUB, GRB2, ETV5, TRAF4, TCN2, CDC34, NCAPD2, MPZL1, BAZ1A, OPTN, SPAG5, NRAS, KIF11, PPM1F, SNRPB, LHFPL2, IL12A, GJA4, IGFBP4, SPP1, MRPS12, DPF2, MAGEB2, GPAA1, RFC4, FLG, LCAT, CLGN, DDAH2, SKP2, CDK4, CDKN3, FAM120A, PRC1, SLC17A7, ECT2, VRK1, MAX, SNCB, SERPING1, HDC, TRIP6, CSTF1, MCM6, CYB561D2, INPP5B, SNAPC2, PSMD2, HK2, STX7, ADRA1A, POLA2, RBM5, FLOT2, EMG1, GC, DDOST, CENPB, DDX1, PAK4, FGF6, MBOAT2, VAMP3, ACTL6A, PSMD14, FZD6, CYP27A1, SLC35A2, CUL4B, CYB5R3, ACD, RAB13, CTSC, MTRR, TESK1, CASP2, TAF11, DHCR7, NMU, TSNAX, ATP6V0B, GABRA3, TSPAN13, DYNLT1, SLC25A21, CEBPD, LMNA, RRP12, SLC6A3, SKAP2, GNL2, CDK5, FBL, FEZ2, NUCB2, RASGRP2, AVPR1B, KCNJ2, MSH6, TAF4, HADHA, NCAPH2, COPS6, MARK2, MLH1, SEC14L2, U2AF2, CCNF, MAGEB1, SNW1, POLR2B, NPC2, NID1, POLA1, DCK, GDI1, GSK3A, DBF4, TNIP1, ALDOB, FABP4, SRP72, CDH1, EPO, CETN1, ATP2C1, TRPC1, VPS72, MAML1, IGFALS, MYO1B, CCNA2, NUP93, LIF, LMNB2, MRPL12, HMMR, GRK1, SLC7A1, ARFRP1, PEA15, AP2B1, EIF2S3, PRP4K, IMPDH1, FTH1, KDELR1, BRCA1, ROBO1, SUB1, GLS, PRMT5, GABRA6, UCHL1, SYMPK, HLTF, DLX4, PTHLH, SRP19, EIF2B1, YME1L1, TNFSF4, SLC2A2, FOXJ3, RUSC1, IGBP1, PLN, MX2, PMM1, DGKD, S100A9, SNRPF, CYP1A2, ARG2, BMP2, PUM1, CBX1, SUPT6H, CGRRF1, SLC27A2, RAC1, QTGAL, HMGA2, NR0B1, SF3B3, IGF2BP2, SNRPB2, FZD7, SFI1, VHL, ARF3, APBB1, GSK3B, PLOD2, NEU1, EDA, ARL3, DDX42, SNRPA1, ABCE1, DPYS, DRP2, NCF2, GLMN, EGR1, ENO2, SEC61A1, RBBP6, SLC16A1, CD14, ACR, SMC1A, KIF5B, MCM3, AP3D1, MATN3, HSF1, TNFAIP8, CSNK1G2, GMPS, PSMD10, SLC16A6, POLRMT, STK39, ACVR1, PLAGL2, ALPL, MYOM2, ALDH5A1, IRX5, RHEB, MYRIP, HSP90B1, GRM1, PXMP2, ADSL, MLLT3, ERP29, EIF2S1, PRIM1, SPRR3, GART, APLP1, GPD1, TSR1, GULP1, ATP6V1C1, FANCG, KDELR3, GNG4, TULP1, ETV3, IDH3B, ATP2B1, NPAS2, GRHPR, DYRK2, CTDSPL, BMPR1A, NPPB, POLD3, MFAP1, ATXN10, CDC25A, RANBP3, GSR, GRM4, DEFA6, MFN1, SDF2, ST6GALNAC4, ZRSR2, PAK2, MAPK9, TAF15, MNT, FOXJ1, ALDH18A1, CXCL1, ITPR3, CBFB, GPD1L, NONO, GIT1, SHMT2, ZC3H14, NCK1, NINJ1, MTA2, TOP3A, GLA, MMD, RFXAP, G3BP2, TMED9, CDC27, PRKDC, IL36R, ZC3H15, ETV4, ZNF7, KIF2C, SART3, KEAP1, CCT8, COL18A1, ZNF593, IRAK1, TXNDC9, FGA, PSAP, FBN2, NUP98, HCCS, UBE2L3, TRAIP, HSPD1, FADD, P2RY6, CCNG2, MCRS1, FDPS, CSNK1E, SNX7, CBX6, ADM, WRN, BAG5, GPT, MAP3K4, TCF20, LRRC14, BLM, LLGL1, GAS2L1, SLBP, GRK6, TK1, SMARCD1, EYA1, IGF2BP3, CCR3, MARCKS, UBE2I, MAGEA10, TARDBP, GNB2, NCBP2, HDAC5, ATG9A, SLC15A2, TMEM115, STC2, ROR2, NKRF, PLOD1, TOM1, SMAD2, CETN2, ACYP1, TTK, LOX, RNH1, MMP16, PSMC2, CDK5R1, GAD1, SYNE2, SGSH, RAN, HSPBP1, ZNF143, AP1S2, SART1, SERTAD2, TFAM, ASRGL1, SF3B2, HSPE1, LSM3, PPARD, TFDP1, ZNF711, AP2M1, HSD17B8, UPP1, G3BP1, CENPE, CANX, TCF3, MAPT, UCHL3, VNN2, TSN, PIGH, EFNA5, MPP3, HDLBP, PDE2A, CAPN1, C1D, CDR2L, TARBP2, PFDN5, PIGK, SPP2, KLHDC3, SNAPC3, BCL2L2, TATDN2, SSB, TRA2A, RPL18, RBPMS, TSPAN3, DVL3, PGF, CYP11A1, MFAP2, NEK2, ERCC8, BID, BPGM, CRLF3, DNM1L, SNRPA, RCE1, PRPF19, ZNF142, JOSD1, HDAC1, GTF2H1, BCAP31, NSMAF, KLK6, PRMT1, CKS2, PPP6C, TPD52, DAXX, HCFC1, CHGA, FUBP1, RALY, TFAP4, EHHADH, SYNCRIP, RPS6KB2, NPAS1, S100A2, OR2H1, SPTLC2, NBN, FOXI1, TDG, ABCA4, TMSB10, OGDHL, SLC38A3, SCN4A, HTR3A, MT3, RNF10, CNP, SERBP1, NCOA6, HAAO, PPP1CB, HMGA1, BRF1, TTC1, MYF6, EGF, TOP1, SEMA4F, RNF24, SNAPC1, PPP2CA, RRAGA, HBEGF, PSMC6, STK17A, TRIM27, EWSR1, TROAP, EPB41L2, CFH, DAP, PWP1, PHLDA2, ACAT1, SSR2, POLR2K, ME2, CSF1, GRN, IGSF3, VASP, MPV17, BCL9, DNTTIP2, SQLE, SLC1A5, UQCRQ, CD164, RPS6, RABIF, GABRA2, FUT5, SMARCC1, POLR2L, ACTR1A, PTK2, HOXD9, RPL29, GUCY2F, RFC5, ETS1, RORC, NUP205, SLC2A1, ACP1, SMTN, XRCC2, MPP2, PSMD8, DLX5, PRKAA1, PRSS23, IQCB1, CFB, CAPNS1, SLC6A6, HPX, PIK3R2, HOXB1, LZTR1, ETF1, CCT5, ARHGEF7, R3HDM1, DHX15, HAPLN1, ENAH, MAP7, DDX21, DLGAP4, NUP62, SNX27, RFC2, PROZ, NEUROD1, PRPF31, DGUOK, PDAP1, PPP2R5E, ART1, SLC2A5, RAMP1, UBTF, NFE2L3, IGF1, ZHX2, GML, SNRPC, TCFL5, BAK1, PTTG1, TIAL1, RAD50, CAPZA1, SLC4A7, RDX, CCNB1, EFNA1, STAMBP, KRT32, SYCP1, ENTPD6, CDKN2D, FKBP4, LRRC23, FCGR1A, TNP1, TOPBP1, MYH11, REEP2, KIF14, EXT2, HSPH1, NAT9, DMWD, CIZ1, PRKD1, ATF7, HTRA2, SRPK1, SLC25A6, SBF1, MMP12, CRYAA, ALG3, EXOC5, MST1R, GALE, MUTYH, IKBKE, KCNQ3, FAM107A, ABI2, MAPKAPK2, PTGS1, MCM4, RNASE4, RALA, AAMP, HRG, POLR3D, ARF5, STAC, POR, TOP2A, FANCL, CLN3, ANGPTL4, CSTB, CSTF3, GYS2, FMO2, PFDN4, NOC2L, NRCAM, MYEF2, GMFB, RPA1, CYP19A1, CAND1, ABCC3, PRPSAP2, PHC2, RBBP7, WDR77, NOVA1, AP3B1, CALU, TTLL12, DTNB, MCM5, CGREF1, SGCB, ERCC2, VLDLR, PRKCD, LDHA, CDC25C, HSF2, ZNF117, UBE2D2, ARFGAP3, APOH, MRPL48, AXIN1, TYROBP, CSE1L, KNG1, CRISP2, MXRA7, GNAI3, CCNE2, RAMP3, RPL8, SF1, CCT6B, UMPS, CHD4, SQSTM1, PZP, PSMD9, CSTF2, JARID2, MTMR2, CDC6, ADAM9, IGFBP3, CYP11B1, ATIC, F11, FLT3, KCTD2, ECE2, STX10, PRKAA2, MAPK3, TYRO3, RAD9A, MAPRE1, TFAP2A, NDUFB5, PSMD6, ATP6V0E1, DAD1, ATP4B, BACE2, SH3GLB1, FOXF2, EFNA3, TAGLN2, CLSTN1, PSMD1, CPB2, RBCK1, LGMN, ACVR2B, CUL4A, ERCC3, CBLN1, TSPO, SMAP1, TLR2, CAPZB, SNRPE, OPRM1, RAB22A, TRAF3, RAB38, MYL4, SHC1, IMPA2, CDC7, PFKP, CDC25B, ZNF212, MAP3K11, PRPF3, PSMB4, GNL1, CAMK1, TRAF5, UPF2, NEDD8, COPB2, HDAC2, AMD1, INPPL1, CLTC, HMGB2, YWHAZ, PELI1, FUS, NUP210, MAFF, RAE1, ACVR2A, RAB6B, SLC1A6, SMARCA4, RPLP0, GAPDH, RANGAP1, ANXA5, MTX2, ME1, ILF2, PPP3CA, YWHAB, STXBP2, ANP32A, MYBL2, MTHFD1, MCM7, CFHR4, ITGA2, ELAVL1, COPE, VGLL4, BTN2A1, CORO2B, CAPN3, WTAP, PIGF, PSIP1, RBM15B, ARHGEF2, ATXN2, IFNAR2, TBC1D22A, TUBG1, CLIC1, MMP13, NCKAP1, ANKRD7, TFRC, BRCA2, POLR2J, GRM3, GABRQ, POLR1C, TRIM25, ACP2, MBD3, ERCC1, ARPC4, RGS19, PPP4C, NOL7, YY1, CAMK2N1, LAMA4, ALDH2, PPP3CB, MEP1A, COBLL1, LDB2, AHSA1, HSPA9, GNPDA1, KCNH2, IRF5, CD1A, WEE1, KATNB1, OSBPL8, ANP32E, PRKD3, PPP2R1B, P2RY2, ITGB5, PHF10, RPS6KB1, RHOC, FHL3, PTPN12, CBL, CLCN6, PHF21A, PTPRO, HUWE1, PDXK, ECM2, CAPZA2, SLC11A1, POLD2, DCTN1, UBE2B, ARPC2, CDKN1C, MID1, SPOP, SRPX2, DSTN, IVNS1ABP, CDKN2C, ARL2, VIPR1, PCMT1, GPSM2, CDKN2A, USP13, YIF1A, GRSF1, NAP1L4, EIF4E, SAR1A, AHSG, POU3F1, RGS7, GYS1, PPP1R1A, GSPT1, STEAP1, RAP1GAP, CTSA, SUZ12, AMPD3, ZNF148, METTL9, PPP2R3A, FXR1, PSMA7, ZMYM2, SLIT1, KIFAP3, G6PD, DNAJB2, ABCC8, NEFH, BAX, NDP, CCT4, PAK1, PAIP1, SLC39A7, OCEL1, GCG, XPA, PITX1, FYN, PNO1, DR1, CPSF4, NINJ2, SLC7A6, EIF1AX, XRCC4, PRKACB, ARID3A, PPT1, C9, TUSC3, COPB1, TMEM11, PIK3CA, ABAT, ATP8A2, RELA, GDF10, RRP9, USP1, RSU1, CDC123, RPA3, DHX9, PTP4A3, PES1, BTBD3, UBE2M, FBLN5, RYR1, SLC12A2, SRI, PRKCI, LRP8, CSF3R, SSR1, PDCD2, SEC13, PSMD11, SF3A3, MDC1, BLTP2, XPO1, HMGB3, GRM8, PIGC, PCSK5, UBAP2L, SEC61G, HPRT1, ANXA11, TAGLN3, TPX2, NUCLEOLIN, SRM, SF3A1, KRR1, ENO1, TUSC2, LAPTM4B, ARL4C, NAGA, SWAP70, PPAT, LBX1, REEP1, ACLY, ABCC4, SETDB1, PSEN1, HPCA, CIB2, KIF3C, BAMBI, F7, SEPHS1, CALM1, SNX2, GM2A, FGF13, GDI2, NUP50, CPOX, ADAM12, CDKN2B, CAT, SLC17A2, NUDT3, HOXB5, CEBPZ, MAGEA4, BCAR3, STARD3, TXNRD1, STK24, CDKL1, SOCS2, GNS, MCAT, POLD1, KLF9, RBM8A, ZNF787, TRIO, IGF1R, TAF6, IDH3G, STX12, ILKAP, DHX34, CLP1, COASY, MKRN1, ARL1, ALDOA, GAL, PPFIA3, RAC3, TRIP12, BUB1B, LIPF, TSFM, KLHL21, NMT1, AKAP10, PHB1, LRRC41, RCN2, MZF1, CCDC6, KRT12, NUP214, CDYL, TUBB2A, BCL7A, MMP3, SLC6A4, CTNNBIP1, DFFA, ATF4, PKIA, HRH1, CNTNAP1, CSNK2A2, SIAH1, NACA, TERF1, LEPROTL1, CSNK1A1, NF2, SERPINB1, ABCF3, CSNK2A1, PSMB2, CHRNA1, IFNGR2, CD63, MSH2, TIMM17B, POMZP3, PSAT1, IGFBP7, B3GALNT1, RUVBL2, PRKAR2A, MTF1, PCSK6, PPP1R7, ACADL, DCTN2, HAX1, ALKBH1, KHDRBS1, GTF2B, CCT6A, POU2F1, ACRV1, COIL, CREB3L1, CASP8, SSRP1, RNF2, CKS1B, CRHBP, MMP10, PFKFB4, STX1A, SLC7A7, PSMA1, RFX3, BAIAP2, AGA, TAF1A, PRDX1, COLEC12, PPP4R1, S100A11, TKTL1, API5, FLAD1, CUL1, AP1B1, WIPF2, TRIB3, NAP1L1, CKAP5, SMARCD3, ABCC1, DSC2, ENG, MTHFR, LGALS1, VEGFA, E2F4, PSMD13, TCOF1, WSB2, HSPA4, BCL11A, RNASE2, ST3GAL2, RBM3, TOP2B, B4GALNT1, ADORA2B, LRPPRC, CACNB1, MMP1, FMO5, RBP3, USP5, UNG, DPH5, LAS1L, TBCB, ADA, ARHGDIA, SNRPD1, RRM2, SCAMP3, PYGB, STARD7, PSME3, FADS3, HOXB6, SEMA3A, GLP1R, RBM34, ESR1, SLC9A6, PPP2R5D, PCNT, UBE2A, NMI, SLC10A1, PREP, STIP1, GNG5, RABGGTB, RNASEH2A, TNNT1, EXTL2, HMBS, C14orf132, SMC4, TUBGCP3, PSMD3, SND1, OXCT1, POLR2G, KLK7, BTG3, TRAF2, IMPDH2, HAGH, PDIA6, PLK1, BMAL2, DAP3, TXLNA, DRAP1, HPCAL1, LPP, HOMER3, SLC7A11, PON1, AURKA, SIRPA, PIGA, RIMS3, VAT1, TAF10, LSM4, CCDC22, ATP6V0D1, PAX6, PKNOX1, CRH, SOX11, CTBP1, CAP1, SMYD5, ASPA, GPR171, NFKBIE, RNPS1, SOX2, IL1RN, INPP4A, QPCT, ITGB3BP, POLR2E, RFK, SLC1A7, AKR1D1, IMMT, TNPO1, PSMA2, GPD2, CEP68, PEX11B, TMEM109, USP14, XRCC1, PRDX6, PTX3, IFNB1, LILRA2, PAM, TACR3, SORBS2, MAD2L1, PDK3, ATP7A, MLF1, PAFAH1B2, EIF4A3, FOXK2, IL10RB, MLLT10, ABCD1, CCT2, GPR19, GYG1, SLC26A3, FCGBP, TNPO3, MGMT, CHST1, STX3, CASP10, CXCL3, HRAS, BUD31, BMP2K, YWHAH, APEX1, PCYT1A, ARPC1A, DDX23, SLC10A3, SMS, FNTA, SFPQ, STC1, SLC33A1, SELP, SNCA, HOXB7, ZFR, AP3S1, PRKAG1, VAC14, GTF3C2, HYAL2, VRK2, IFNA1, BHMT, RYK, PLK4, DNASE1L3, WASF1, PSMD4, CSN1S1, EXOSC2, SMOX, CLCN2, RAD54L, SH2B2, LPL, PLAUR, CHKA, OGG1, ARID1A, UTP18, TKT, NUP155, S100A13, GZMK, EXOSC7, ADAMTS5, MNAT1, HTATIP2, MCM2, ACSL3, YBX1, PRR3, NAB2, MELK, AHCY, CLCN7, ITGB1BP1, ARFIP2, PFN1, EHD1, CTNNA1, DBN1, MC2R, ACTN3, LASP1, BRD8, ACTB, CALCR, CDC20, KIF2A, NET1, NRF1, TNFAIP6, TNFRSF11B, TALDO1, ADAM17, RBBP4, RLF, TACC3, E2F5, AEBP1, PCDH1, IER3, DPF1, TOMM34, CLTB, GLO1, XRCC6, GFER, SMG7, AGPS, RAB32, SIX1, SERPINI1, PPIL2, KIF23, GTF2E1, BLVRA, SLC25A3, DDX10, IL33R, SLC7A8, VEZF1, DYNLT3, GPX4, SNRPD2, RASSF7, SLC30A3, ACADS, MLXIP, PPM1D, CA9, ATP6AP2, CYP24A1, SAP30, SFN, SCNN1G, IL17RA, CD8A, HEXB, LAGE3, BCL6, STAM, COL15A1, CUL2, TTF1, HSBP1, TRMT1, BSG, MAPK1, ATP6AP1, GSTZ1, TWF1, PYCR1, TIMM44, DNMT1, PCGF2, POU3F2, OPRK1, NFRKB, IL17B, DDX11, C11orf58, EYA3, GUCA1A, RNF4, IGSF1, ETV1, PDHA2, DCTN3, UPK1A, SRF, ALAS1, GJA5, SEMA3F, GINS1, NDST2, PDE6B, EXOSC10, SLCO2A1, GHR, FOLR3, GPLD1, CLTA, GSS, FFAR2, SYNGR4, MBD1, COX8A, FMO3, SERPINF2, LGALS3, RIOK3, MARCKSL1, RIN1, IVD, CASP7, ISL1, SERPINB6, CPSF6, ZBTB17, PTPRB, ALPP, RGR, GPR12, SUPT4H1, FOXM1, PLOD3, PRMT2, PGRMC1, UGDH, LCN1, SLC6A8, SS18, KNTC1, DHX8, ZNF124, SUPT5H, RNGTT, TEK, E2F3, RBM14, ARCN1, PFN2, MARK3, ANP32B, POU4F1, RASA2, FASTK, RHOG, ABCB6, ADAM22, PCBP2, EHMT2, ALCAM, AMELY, SYT5, DPM1, CD58, CYP2C9, SLC26A2, PPOX, SHOX2, GALNS, PIAS3, ASF1A, PPARG, SAT1, KHDRBS3, SLC25A24, AKR1C3, RNASE1, GAST, TPR, URM1, SRD5A2, NASP, CD151, RPN1, ATF2, PRCC, NEFM, TMEM158, HPN, SCRN1, CHAF1A, STIL, TRIM28, ACTR3, FGF9, ZC3H3, ADRA2B, BDNF, ADORA1, CTH, ALDH6A1, STMN1, FEN1, FABP6, UNC119, GOT2, GTF2E2, RPP30, BUB3, MAPK7, UBE2N, HSPA6, SORT1, ERH, EZH2, NRGN, PQBP1, PCNA, SSBP1, CREB1, SLC22A5, CYCS, RAP1A, CD300C, TANK, ILF3, BYSL, RBP4, METTL1, SAC3D1, CSNK2B, VPS45, CDX2, BARD1, GTSE1, GTF3C1, SCP2, P2RX4, CD2AP, NHERF1, MAT2A, PPP1R8, SAMM50, ASPH, SPA17, NME1, PSPH, PSMD7, FAM50A, PAEP, ANGPT2, HOXC6, VEGFB, BATF, DNAJC7, UGP2, CCR7, PSMA3, SCML2, SERPINB5, NEUROG1, SYNGR2, SYF2, S100A10, STK25, ESPL1, DNAJB4, INHBC, CENPF, CBFA2T3, PDLIM7, RCOR1, SLC39A6, LPIN2, GALNT10, LMOD1, VBP1, SRC, RRS1, CIAO1, ZNF174, DRD1, LMO4, PSME4, APOC1, ZFX, RAB3B, CADPS, KLRB1, TBC1D16, GNAI2, PRKCSH, ACTL8, ZWINT, NUSAP1, DUSP7, NBL1, DNM1, CBS, ZNF239, HBQ1, ARMC8, PAX8, AIP, PLCB3, SERPINF1, RRM1, COPS5, LIMK1, MKNK1, PPP1CC, VPS26A, MYH6, BRPF1, FANCA, CPS1, HHLA1, PDE6A, PTPRN, MKRN3, NCAPH, DDX18, CCT7, PSMC3IP, BACH1, SNRPG, NDUFB3, PDE4A, CCNB2, GNB1, EIF2B2, AKR1B1, ADRM1, PSMA5, SNRPD3, TPD52L2, LBR, MSX1, RPN2, OXTR, MAGEA12, PPP5C, PPP2R1A, SYN2, FOLR1, MYCN, PMAIP1, PKMYT1, HTR1D, CENPI, TEP1, GUCY2C, SNUPN, RPA2, EPS15, RAD51, LIG3, DSG2, MYB, RUVBL1, RBM38, CDH18, DYNLL1, CTTN, CCNE1, ECD, UCN, SHMT1, SET, NAB1, SPCS2, TRIP13, FLNC, ST3GAL4, SOCS5, RECQL, MAP3K7, MYL6B, RBBP5, ATP6V0A1
Column: Table1.xlsx-Supplementary_Table_S9-Unnamed_1

Paper: PMC11502379 (part 2 of 2)
